Paper: PMC5192501
Source: Rummagene, which extracts columns of genes from supplementary tables. Genes are given as human symbols even where the study used another organism, and not in the table's order.

Column: genes-07-00125.nxml--Unnamed_0
Caption: CRC tissue DNA, a set of methylation targets was chosen for analysis in plasma (**Table 2**)  Frequencies of detection of methylated DNA using methylation-specific PCR assaysNumber TestedBCAT1FGF5GRASPIKZF1IRF4PDX1SDC2SEPT9SOX21
Genes (9): IRF4 FGF5 SDC2 SOX21 TAMALIN IKZF1 PDX1 BCAT1 SEPTIN9
